Source: Rummagene, which extracts columns of genes from supplementary tables. Genes are given as human symbols even where the study used another organism, and not in the table's order.

Genes (8): MAP2K1 BDNF LEPR INSR SOCS3 MC4R MC3R MAPK1
Column: fphys-12-693157.nxml--Primers
Caption: (SOCS3), MC3/4R, extracellular signal-regulated kinase-2 (ERK2), INSR, mitogen-activated protein kinase-kinase1 (MAP2K1), and phosphatidylinositol-3-kinase (PI3K; **Table 1**)  RT-PCR primer sequencesLEPRBDNFSOCS3MC3RMC4RERK2 (Mapk1)INSRMAP2K1PI3K

Paper: PMC8264761
